Paper: PMC5551096
Gene lists read by software from the paper's tables and supplementary files (Rummagene). Names were converted to human gene symbols, whatever the organism studied; row order is not kept.

Column: sensors-17-01482.nxml--Unnamed_0
Caption: the security criteria and functional properties of three ECC-based authentication schemes are summarized in **Table 3**  Functionality comparisons among the proposed scheme and other related schemesF1F2F3F4F5F6F7F8F9F10
Genes (8): F10, F8, F7, F9, F5, F3, ATP5PF, F2
